Paper: PMC6492923
Source: Rummagene, which extracts columns of genes from supplementary tables. Genes are given as human symbols even where the study used another organism, and not in the table's order.

Column: NIHMS1523258-supplement-2.xlsx-Sheet1-Gene
Caption: IFIT1 depletion, we conducted microarray analysis in LPS-stimulated wild-type (WT) and shIFIT1 THP1 cells (**Data S1**)
Genes (754): SAT1 PLEKHO1 CASP5 DYNLT1 BATF3 LGALS8 PRDM1 RIPK1 PSMB8 OAS1 MT1M CXCL13 H4C14 TNFSF13B TNFAIP8 ETNK1 LGALS3BP CD80 ARID5B GBP4 UNC93B1 ADM PLSCR1 NFIL3 CD70 TNFRSF9 VCAM1 FCAMR P2RY6 HAPLN3 IFITM2 VRK2 CLDN14 NR1H3 MAP3K5 SLC11A2 EXOSC9 AFG2B SLC15A3 XAF1 HFE TPRA1 USP18 HLA-DRB3 SNX10 APOL3 CD48 PLAU CIRSR PPP1R15A H3-5 MRPL40 SUSD6 MARCKS RDX RIPK2 LY6E TYMP MB21D2 PIM2 FAM162B MICB CD83 ADORA2A APOL6 IRF2 IDO2 LAMP3 TRAF3IP2 SAMD4A DUSP1 MLKL KYNU IFITM1 SLC25A24 TNFSF9 CGAS SYT4 CPEB3 CXorf38 PCDH17 ADPRS ARMCX1 BCL2 KIR2DL3 CYRIA IL15 ENPP2 IGFBP4 CTSZ PSME2 ARL5B AIM2 LNPEP SDSL PLEKHA4 CD38 FNDC3A H4C8 POGLUT1 TNK2 MYD88 SLAMF7 H2AC21 IFIT1 CXCL16 CPEB2 HGD LGMN SMCO4 WDFY1 GFPT2 GPR132 COL8A1 MASTL ZNF394 PNPT1 BIRC2 CSAG1 ZC3HAV1 DUSP2 TRIM69 HSPA1A PLEK SLCO3A1 GBP3 ACOD1 CYTH1 CYB561A3 CCM2L IFI30 CCL4L2 TRIM38 ETS2 SERTAD1 LRP10 HERC6 CASP7 TICAM2 BBX SRGAP2 ARHGEF11 SH3GLB1 SEMA4A TRIP4 B4GALT5 MRPL44 STK3 NEURL3 PILRA LILRB4 DHX58 IL1B SQOR TNIP3 TRIM5 IER3 INSIG1 TP53BP2 MYO1G TNFAIP3 ARID4A TNFSF10 MXD1 RFTN1 SLC39A8 SGPP2 VCPIP1 BMPR2 CCL22 CREG1 TAPBP ATF3 ISG20 RBM43 ACOT9 IL32 SERPINB7 STAT1 MT1A IFIT2 LYN NCAM1 SEMA3A CCL2 USP42 PLAGL2 OGFRL1 IFNB1 DAPP1 NT5C3A TGFBR3 APOBEC3F RRAD GADD45B RGL1 ETV3L IFI27 TSC22D2 BCL11A NT5C2 TIPRL IER5 ACP2 PDE1B GJA3 CYP4B1 RIGI MAP1LC3A AHR HLA-F CCR1 TNFRSF14 OTUD1 CCL20 IL17RD GPBP1 SAMSN1 MT2A PARP14 ISG15 WTAP PPP2R2B TNFAIP2 PANX1 NEMP1 ZBED1 ITGA1 SIGLEC1 PTAFR OGFR HLA-C PSTPIP2 STAT2 NBN NIBAN1 JAK2 IL18R1 N4BP2L1 TDRD7 CCDC85A MS4A14 GIMAP4 IL1RN LITAF IL6 FGD2 ZNF277 NFKB2 CD68 LRFN5 OAS3 IFITM3 GRAMD1A CEP135 GRINA CXCL8 CASP3 DENND5A ASCL2 NINJ1 RND3 N4BP2L2 NECAP2 USF1 ACSL1 CCL4 EEF1AKMT3 TIPARP SHROOM3 USP12 ARL8B PDGFRL GRAMD2B RAB20 TOR1B DLL1 PRDM8 POPDC1 CBLN3 CCL19 IFI6 PLA2G4C MTHFD2 HLA-A DCP1A ENDOD1 MCL1 BIRC3 SLC2A6 H2AC18 TICAM1 ANKRD22 NHLRC3 ZBTB43 JUP GNB4 ST8SIA4 PPP1R18 H2AC20 PATL1 HLA-G BRSK1 REC8 CASP4 ZFYVE26 HERC5 RARRES1 EXT1 SLC41A2 IL10RA TRIM31 EGR2 RHOBTB3 TRAF1 SLC31A2 RIT1 CHST7 GEM RNF144B C1QB PLEKHF2 TNF MCTP1 TBK1 CCL3L3 SDS RAB9A GIMAP2 MT1H TP53INP2 BCL6 HLA-DRA SOD2 TRIM21 MT1X CSAG3 LYSMD2 BTN3A3 APOBEC3G NABP1 GPR180 ZC3H12A CAMK2D TMEM106A TMEM123 TAP1 SERPINE2 PELI1 SQSTM1 XRN1 MFSD2A PARP9 MAP2K3 GBP2 TIAM2 MOV10 SERPINB1 CLDN23 PTGIR CACNA1I HLA-DPA1 GK JUN ETV7 STAT4 CTSS RELB FBXO6 CTSB NADK SAMD9 PI4K2B STIMATE VEGFC TINF2 ATF5 TRIM13 LAP3 EHD4 BTG1 IL1A LGALS9 ABCA1 MX1 PRKAG2 PSD3 SAMD9L CXCL10 H2AC6 TRMT1L ACKR3 VGLL2 RGS20 ZDHHC17 COXFA4L3 PTGER2 ABHD12 MMP19 PLA2G7 TNIP1 PHF11 DRAM1 CXCL9 ANGPTL4 GSDMD OTOF ERAP2 ARHGAP22 RNF14 AXL MTF1 UBA7 MANBAL BST2 RDH10 PMAIP1 CSRNP1 CCL1 SPRED2 DDIT3 RABAC1 DDX60 MAP3K8 CD274 TRAFD1 RAP2C ABTB2 PSMA6 ARHGAP25 RABGAP1L GCA NEXN UBE2L6 JUNB DUSP19 ADAR CCNYL1 CCL3 CREBRF SMAD7 IL23A RTP4 DSE JADE2 SPPL2A SLC25A28 DNAAF1 NFKB1 CCL3L1 RNF19B PTGER4 ADPRH SGTB FOSL2 CARD16 IFI44L OLR1 ADA2 NOCT NAMPT TBC1D9 MT1G STAP1 RTCB OASL TRIM25 SLC16A10 TTC39B TMEM171 EBI3 NUPR1 CFH TFAP2A PSMB9 CFLAR PRLR AKAP7 C11orf96 PTX3 MVP SDC4 TAP2 CD58 MLLT6 TIFAB MX2 NUB1 ARID4B ZMIZ2 RIN2 PHF3 XAGE1B LGALS3 ZNF385A CCL5 MAFF IL4I1 CMPK2 BCL3 FNIP2 MS4A7 MCOLN2 PRXL2C AVPI1 RASGRP3 SRC CD40 NCF1 HLA-DRB4 TRADD IRF1 ETV3 TMEM62 PPM1K TRIM22 FXYD6 C3orf38 CCL8 KANK1 FJX1 STARD5 NAPA RNF213 DESI1 SNX11 PTPN1 SSB GCH1 SPAG9 RBCK1 STX11 DCANP1 SPATS2L CLIC4 APOL2 RNF114 VSNL1 IFIT3 COL4A1 TMEM140 HLA-E SHFL TMEM219 MDK IL15RA YEATS2 MTMR11 ZNF503 KIR2DL4 SMIM3 CFB OAS2 FOXF1 KLF2 SGK1 PARP12 NAGK P2RX4 TMEM268 DOP1A CTSL DDIT4 PLAAT4 SLC71A1 BTN3A2 AMER1 TSPAN33 GPR183 ICAM1 HSCB DNAJB6 ZNFX1 H2AJ MANBA BMF BHLHE40 BAZ1A EGR1 CALHM6 CATSPER2 OLIG2 FAS IFI16 GBP1 IQGAP2 TCF4 BLOC1S2 PAOX NCF2 PI15 ADA PPP3CC SMARCA5 PIK3AP1 PHACTR4 PLEKHO2 LSS SLC43A2 TNFAIP6 CHMP5 MOXD1 MUC1 DLL4 NMB NFE2L1 BCAR3 CXCL2 CFAP74 FBXO32 IL7R PARP10 EPSTI1 STK26 HLA-B CD276 TWIST1 HLA-DQA1 SOCS3 MYO10 LCP2 SYCP1 MOB3C HPSE NFKBIA NECTIN2 HLX WARS1 RSAD2 SERPING1 HSPA1B HIVEP3 HESX1 MT1F PIM1 PCNX1 SNN HIF1A FZD4 CYP19A1 BLVRA CD44 TMEM63A DCUN1D3 KLF6 PIM3 MSC HCK P2RX7 NFE2L3 LRRC3B SOCS1 CXCL1 TANK H2BC5 ST3GAL5 CD74 CCN2 IFI35 ZFP36 RSPH3 CCR7 GJB2 ZNF366 CRLF2 APOBEC3H MMP25 GUCY1A2 PTGS2 UBE2Z TRIM56 UGCG TENT4A RRBP1 NFKBIZ IL18RAP HBP1 HELZ2 HEG1 MOB1A ZHX2 EHD1 TRIM26 BTG3 IRF7 OXTR REL SP100 IL27 PFKFB3 IKBKE GIMAP5 PDE4B NOD2 LILRB2 SIAH2 EIF2AK2 C2 RHBDF2 GTF2E2 CXCL12 SP110 IRF9 GBP5 PLAGL1 TRANK1 TRIP10 SEMA4D LACTB H1-0 CCNL1 RAB24 RAB8B LAG3 XBP1 GTF2B AQP9 BCL2L13 RCAN1 FGL2 FYB1 IRAK2 TLK2 HES4 NCOA7 C21orf91 TLR8 RGS16 SSTR2 IFI44 STK40 GMPR NAV3 H2BC21 HINT3 ICAM2 CASP1 ATXN7L1 CSAG2 DTX3L OPTN IFNGR2 LPAR6 BATF2 CCNA1 CYP27B1 IDO1 DUSP5 STAT5A HMOX1 G0S2 ADGRE1 IFIH1 FOXC1

Column: NIHMS1523258-supplement-4.xlsx-Sheet1-Gene
Caption: genes; Data S2; Figures 2A and 2B ‘Group 1’ and decreased expression (185 genes; **Data S3**)
Genes (181): COL4A1 SHROOM3 IL18RAP RBCK1 TNFAIP2 TMEM62 MYO1G DNAAF1 BMF APOBEC3F JUP CYTH1 NCOA7 GBP1 GADD45B NFE2L3 ZNFX1 NFIL3 AIM2 TNIP3 EXT1 SOCS3 MT2A CD80 HERC5 RTP4 IGFBP4 GBP5 SAMD4A MLKL NEURL3 IFIT3 LITAF MOV10 DCP1A IFI27 CXCL9 CD70 GPR132 KIR2DL3 CCL4L2 UBA7 PHACTR4 IL4I1 TIFAB FGD2 SAMSN1 ST3GAL5 CCR7 LY6E ENPP2 OAS2 MS4A14 IDO2 PDE4B HES4 PLEKHA4 GJA3 IL10RA IL15RA TNK2 CD38 CASP5 RIN2 ISG15 IFNB1 LAMP3 ARHGAP25 MCL1 MVP CASP4 CALHM6 CCL2 TMEM140 IL6 XRN1 CXCL10 GBP4 HERC6 BLVRA RCAN1 TRIM5 IL15 ARID5B IRF1 OASL ISG20 ADM CSAG2 ANKRD22 TRIM56 PTGS2 TMEM171 CMPK2 PELI1 PDGFRL GSDMD HELZ2 DRAM1 CXCL13 CCL8 NUPR1 TMEM219 TCF4 HPSE IRF7 IL1RN IFIT2 OAS1 IFIH1 MUC1 HESX1 IL23A GCH1 RIGI TOR1B STAT4 MYD88 APOBEC3G TMEM106A JAK2 TNFSF13B IFI44L TP53INP2 TRAFD1 IFI30 RABGAP1L ZBED1 RNF213 SPATS2L CGAS NT5C3A AQP9 CCN2 RNF19B MX2 BATF2 C2 NECTIN2 IL7R EHD4 ZFP36 APOL3 TRANK1 IFITM3 ZC3HAV1 DUSP5 PSMB9 TNFSF10 ATF3 PARP10 PMAIP1 NEXN TRIM21 RGL1 SP110 MT1A WARS1 STX11 IFIT1 DUSP1 IFITM2 ACOD1 IDO1 PPM1K IFITM1 SLAMF7 SAMD9L SOCS1 LILRB2 FBXO6 RBM43 AKAP7 CSRNP1 ABHD12 C1QB DHX58 CFB TRIM22 RSAD2 UBE2Z

Column: NIHMS1523258-supplement-3.xlsx-Sheet1-Gene
Caption: Genes which showed increased expression (106 genes; **Data S2**)
Genes (102): DDIT3 PTGER4 MTHFD2 MSC CCL3L1 CCL20 CCL5 SGTB CTSL CYP27B1 SMAD7 ITGA1 IFI6 SLC25A24 STAT5A MT1X OLR1 CXCL12 TNF NR1H3 ATF5 MCTP1 IRAK2 SOD2 CHMP5 CYP4B1 MARCKS SLC2A6 BHLHE40 MAP2K3 LRFN5 CPEB2 MCOLN2 HSPA1B PIM1 HMOX1 CXCL8 PLAU TNFAIP8 NFKBIZ ACKR3 CCL3 RFTN1 GEM BIRC3 SLC15A3 EPSTI1 CCL1 IER3 USP12 H3-5 OGFRL1 PPP3CC CXCL1 WDFY1 NCAM1 H2AC6 TMEM123 RGS16 SQSTM1 WTAP NCF1 TFAP2A CCL3L3 CD44 C3orf38 MAFF SPAG9 GPR183 TICAM1 CXCL2 MX1 TYMP OLIG2 IL18R1 NFKBIA MCL1 IRF9 ABCA1 BCL2 SLC41A2 CCL4L2 G0S2 IL32 GIMAP5 ARL8B CTSB EHD1 H2AC18 BCL6 KYNU IL1RN PPP1R18 CCL4 EBI3 SGK1 H2BC5 IFNGR2 PAOX IL1B CREG1 STK26
